Source: Rummagene, which extracts columns of genes from supplementary tables. Genes are given as human symbols even where the study used another organism, and not in the table's order.

Genes (13): CFL1, EFEMP1, F13A1, FBLN1, IGF1, KRT16, PFN1, PRG4, PROC, S100A8, SPP2, TMSB4X, TPM4
Column: jpm-10-00236.nxml--Gene_Name
Caption: counts between FSHD1 and control samples. This narrowed the candidates down to 13 proteins (**Table 4**)  Thirteen circulating proteins identified as dysregulated in FSHD plasma via LC-MS/MSF13A1IGF1S100A8PFN1FBLN1CFL1TMSB4XTPM4EFEMP1KRT16SPP2PROCPRG4

Paper: PMC7711540
